Paper: PMC12706477
Source: Rummagene, which extracts columns of genes from supplementary tables. Genes are given as human symbols even where the study used another organism, and not in the table's order.

Column: supplementary_data_file_1_ioaf143.xlsx-Sheet1-Analyte
Genes (82): AHSG ANGPT1 ANGPT2 ANGPTL3 AREG C5 CCL11 CCL17 CCL19 CCL2 CCL20 CCL21 CCL22 CCL5 CCN4 CD14 CD160 CD40 CD93 CFD CRP CSF1 CSF2 CSF3 CST3 CX3CL1 CXCL1 CXCL10 CXCL11 CXCL13 CXCL16 CXCL2 CXCL5 CXCL9 DKK1 DLK1 DPP4 EGF F3 FGF1 FLT3LG GAS6 GDF15 HAVCR1 HGF ICAM1 IGFBP1 IGFBP3 IGFBP5 IGFBP6 IL10 IL11 IL13 IL15 IL2 IL22 IL3 IL4 IL5 IL6 IL7 LCN2 LIF MMP2 MMP3 MMP9 MPO PCSK9 POSTN RARRES2 RBP4 REG3G SELP SERPINE1 SERPINF1 SGPP1 THPO TNF TNFRSF11B TNFSF13B TYMP VEGFA
